Gene lists read by software from the paper's tables and supplementary files (Rummagene). Names were converted to human gene symbols, whatever the organism studied; row order is not kept.

Genes (628): PCTP, NR1H4, CA2, B4GALT1, CFD, NID2, CGREF1, RPL11, CDH17, TPM3, B3GNT2, SERPINH1, ASL, FHL1, SERPING1, OSTF1, TTR, SEPTIN5, VAT1, MYLK, FLNA, PEPD, IGF1, PGAM1, ITIH4, PTGDS, IDH1, MAPRE2, FBN1, RAB11A, CNDP2, HSP90AA1, RAN, RALGPS1, QDPR, PLA1A, MAPRE3, CBLN2, COL11A2, HEG1, CDH11, RBP1, PRG4, CST3, ADK, CES2, APOD, APCS, PYGL, GBE1, C1QA, ADI1, CZIB, HEBP1, RIN2, CDSN, MYL6, FAM53C, PLVAP, SUV39H1, ASPN, SPARC, CNTN1, CPA5, LCP1, FAH, NACA, CDH13, COL6A2, H3C13, PKM, PSMB1, APOC2, NME8, ENTPD8, CACNA2D1, VWF, ALDOC, SPP2, H6PD, PSMA7, HSPA4, PCYOX1, PSAT1, ISYNA1, DSP, MDH1, ADAMTS13, EPPK1, ACTN4, F10, RHOA, HSP90AB1, CADM1, WARS1, CAT, DPYS, PHB2, PSMD2, CCL14, LYVE1, IGF2R, CD55, PRDX4, MBL2, GSTM3, LAMA2, FTH1, ESD, PPM1A, HGD, FCGBP, GANAB, CLIC4, HABP2, IGF2, DBI, NSMAF, RANBP2, MYOC, IL1RAP, PTPRZ1, CLTC, NOTCH1, DOCK2, LCN2, GRN, APOF, GSN, SPON1, PLTP, ABHD14B, NME1, CAND1, APEH, THBS4, MAN2A1, NID1, LDHB, GP1BA, ALAD, CILP2, CRYGA, RBM12B, PEBP1, SCGB3A2, GOLM1, PCDH18, CD14, PTGR1, MET, TUBB, VCAM1, STAM, LECT2, CHST3, PSMA6, FABP4, GOLM2, APOB, HSP90B1, MT1E, CFP, EEF2, PKLR, SERPINB1, PLXDC2, SPEM2, HMCN2, C4A, PSAP, SELENOP, OIT3, CHGA, AZGP1, SULT1A1, FAM20C, MGAM, F11, SLC16A8, NRCAM, CD93, OAF, CES1, PGM1, ACE, MB, OSMR, ANO2, RNH1, TGM1, MSRA, LYPD4, TNC, IGFBP6, LAMC1, F7, VNN1, PRDX2, ALDH8A1, CNN3, SARS1, SYCP3, MCAM, PKP1, TSGA10, CAP1, TG, LGALSL, APMAP, MEP1B, PTPRM, MYH2, PATE1, MAP3K9, DKK3, HLA-DRB3, GALM, PPP2R1A, ACTB, RELN, VASN, PSMB2, SFTPB, CPPED1, ACTN1, PDIA3, REEP2, JCHAIN, MIF, COL6A1, ENO3, MST1, PGLYRP1, TIE1, HEXB, CTSV, DPP4, C1S, PHPT1, YWHAE, IRF6, ALDH1A1, SPARCL1, SEMA7A, ADH1C, UBE2N, KLKB1, DCXR, FASN, FGG, AKR7A2, GSTA2, EPHX2, YWHAG, GOT1, F12, FAM3C, PON1, NCAM1, RNASE4, HSPB1, GPLD1, CORO1B, RETN, GSTA1, ECM1, TREML1, PCDH12, ALDH9A1, A2M, PSMA3, PLXNB2, RBP4, TLN1, TFRC, GPX3, BLVRB, HSPA2, ATRN, GAMT, EFEMP1, CD46, ACAT2, AKR1A1, VCAN, COMT, MTHFD1, GSTP1, F9, COL12A1, F5, PSMA5, GDI2, LGALS3BP, MT2A, NEO1, YWHAB, GLOD4, UBA1, CUTA, GSTZ1, CRYZ, P4HB, TMEM89, MC1R, ADGRF5, COL1A1, IGFBP1, CPN2, C6, FAP, MAT1A, OLFML3, ATP5F1B, FGFR1, PSMD7, CFL1, FMNL1, BHMT, YWHAQ, COL11A1, CTSB, NUCB1, PTPRJ, COL1A2, EFEMP2, PPIB, PSMB3, CCL3, RAP1B, ATIC, RAB2A, OGN, PTK7, FMOD, GAPDH, GAS6, UGDH, PDGFRB, PGM2, AHCY, PLS3, VSNL1, CLIC1, PYGM, PROC, MGRN1, SDHA, ALDOA, MGAT2, CAPN1, CD109, COL2A1, DAG1, SEMA4B, COL5A3, CRISP3, PGD, CD44, GLB1L3, COL18A1, CDH5, IGFALS, PGK1, PPIC, DDB1, B4GAT1, DSC1, CBR1, TNNC2, AKR1B1, LGALS1, TRIM36, CPQ, PHGDH, GLO1, GSTM2, LAMB1, YWHAH, EIF4A1, OMD, CORO1A, SELP, ACTA1, CSF1R, ST13, NUDT5, TMEM132C, EEF1G, F8, TYRO3, CARHSP1, IGFBP4, TECPR2, H2BK1, NDUFS3, ACO1, TAGLN2, HSPD1, NPEPPS, ANXA2, YWHAZ, RGN, IGFBP2, CTRB1, PSMB5, HBB, CDH1, ALDH1L1, GLIPR2, DSG1, SAA4, VCL, SORD, PARK7, PSMB4, GALK1, NOTCH3, FSTL1, TXN, C8B, C4BPA, PSMB6, SLC3A2, LAMA3, LCAT, RCN3, C1QTNF3, TUBA4A, TPM4, PBLD, C8A, SRGN, MAPK1, TNXB, ADH5, FAAH, TXNDC5, MARCKS, ACTG1, CKM, GCLM, CHL1, MASP1, CSPG4, MASP2, IL6ST, HPD, PI4KB, IGL, KRT75, DDT, PTMA, APOM, PARVB, PSMA1, GP2, PRDX6, C8G, ACAN, CA3, C2, ATP2A3, ICOSLG, DCN, GDI1, PLG, ICAM1, CD81, SULT1C4, FEZ1, PCOLCE, PSMA4, LBP, CFH, WDR1, NRP2, SERPINA11, CHAD, CD59, JUP, ADGRE5, MGAT1, PNP, PLXDC1, TEAD4, CORO1C, GCLC, ATP5F1C, ARF4, MTPN, LTBP1, CDH2, CDH6, GNPTG, KNG1, RCN1, HGFAC, CNOT12, FERMT3, SPCS1, CLEC11A, VCP, ILK, AOC3, PCBP1, QSOX1, LTBP4, LRP1, PTX3, FKBP4, COTL1, CD5L, HAAO, IGFBP3, UROC1, ALCAM, NUP50, C1R, UGP2, SUMF1, KRTDAP, ADSL, AP3B1, GSDMD, TUBB4B, S100A1, HRG, ENO1, FBP1, HSPG2, COL27A1, COLEC10, CAPZA1, TGFBI, ANGPTL3, PTPRG, ASS1, COL15A1, TGFBR3, MMP2, POSTN, TPI1, PFKL, CP, KCTD12, GALT, H2BC21, GGH, PCDH17, RAB7A, PDE8B, CREG1, TANK, NDRG2, SH3BGRL3, TF, MYH9, NELL2, PGAM2, CTSZ, COL5A2, SLC25A17, EIF5A2, COL5A1, COLEC11, BTD, SRFBP1, NAGA, FLT4, PROZ, ADAMTSL4, HP, GNB1, TIMD4, SDC1, THBS1, EEF1A1, GPD1, FGL1, COL9A3, PTPRK, TUBB4A, ACE2, CMBL, CKB, FBLN2, CAPN2, RANBP1, PI16, HSPA13, PRRC2A, PTPRF, SULT1E1, EML1, S100A4, HSPA5, TAGLN, MGP, EMILIN3, FABP1, ALDOB, AHSP, PLA2G7, SLC4A1, PCDHGC3, MAPRE1, COL6A3, ALB, DIPK2B, HMGCS1, HSPA8, PLEK, LTA4H, ATP5F1A, LGMN, F13A1, CTSS, NRP1, ARG1, C1QC, MFAP4, FTL, MRC2, SMPD1, ATP6AP1, DPP3
Column: 41467_2024_46533_MOESM4_ESM.xlsx-Supplementary_Fig_4c_d-Gene

Paper: PMC11106281
